Paper: PMC7231271
Gene lists read by software from the paper's tables and supplementary files (Rummagene). Names were converted to human gene symbols, whatever the organism studied; row order is not kept.

Column: foods-09-00496.nxml--CODE_2
Caption: The mean scores and the significant difference for all 26 attributes are described in **Table 2**  Mean values and significant differences in aroma, taste, aftertaste, mouthfeel and colour of the seven selected teasS1S2S3S4S5S6S7S8S9S10S11S12S13S14S15S16S17S18S19S20S21S22S23S24S25S26
Genes (14): RPS5, RPS20, RPS23, PSMD1, RPS18, RPS25, RPS21, RPS24, RPS26, RPS19, RPS13, RPS15, RPS17, RPS16
